Gene lists read by software from the paper's tables and supplementary files (Rummagene). Names were converted to human gene symbols, whatever the organism studied; row order is not kept.

Genes (5): POU5F1, CD24, GAPDH, SOX2, CD44
Column: 12032_2024_Article_2423.nxml-Table_1-Gene_Names

Paper: PMC11194218
